Paper: PMC8278533
Source: Rummagene, which extracts columns of genes from supplementary tables. Genes are given as human symbols even where the study used another organism, and not in the table's order.

Column: main.nxml--Gene
Caption: significant SimPo score in insulin-resistant vs. healthy individuals (t-test p-value < 0.05) (Fig. 1, **Table 3**)  Genes identified by SimPo score to reflect the DNA methylation remodeling in insulin resistance and depressionCTNSP4HTMVDRAADATBCAT2PDCD6RARAGRID1NQO2SGPL1PPIHGSTO2ADKAHRGRM8
Genes (15): AADAT GSTO2 PDCD6 AHR RARA BCAT2 VDR ADK CTNS GRID1 P4HTM SGPL1 NQO2 GRM8 PPIH
